Source: Rummagene, which extracts columns of genes from supplementary tables. Genes are given as human symbols even where the study used another organism, and not in the table's order.

Genes (11): ATP5PF, F10, F11, F12, F2, F3, F5, F7, F8, F9, MAMLD1
Column: microorganisms-12-00335.nxml-Table_1-FarmsIdentification

Paper: PMC10892647
